Paper: PMC4396646
Gene lists read by software from the paper's tables and supplementary files (Rummagene). Names were converted to human gene symbols, whatever the organism studied; row order is not kept.

Column: ijn-10-2805.nxml--Allotted_code; ijn-10-2805.nxml--Formulations
Caption: was performed for all formulations to predict the rate and mechanism of drug release (**Table 4**)  R10 value of zero order, first order, Higuchi, and Korsmeyer-Peppas kinetic models for solid lipid nanoparticle formulationsRelease exponent (n)F1F2F3F5F6F7F8
Genes (6): ATP5PF, F2, F3, F5, F7, F8
